Source: Rummagene, which extracts columns of genes from supplementary tables. Genes are given as human symbols even where the study used another organism, and not in the table's order.

Genes (257): GJB6 MSL3 SLITRK6 NACC2 SLC17A8 IRX5 CYP26A1 MOGAT1 SCUBE1 XDH KIF12 SIRPD CD68 MKX PIWIL2 TOX3 HSFX1 LYPD6B FABP4 IL1RN ARSL DEGS2 BCL2L10 NRXN3 GPRIN1 HABP2 CLEC4E CALB2 LAMP3 SEMA3G TMEM92 EDNRB FGB DEFB104B GLDC SULT1E1 CPXM2 CRISPLD1 FXYD2 COLEC11 ZSCAN12 SIDT1 CPB2 PTPRJ PLD5 PXMP4 ZFP62 PDE6A SERPING1 ITGB3 COL22A1 ATP12A MND1 PCDHA6 CLDN22 LEPR NOD2 PDZK1 CEP44 EPHA3 B3GNT8 CDH3 GOLT1A MIA2 COL9A2 IL6ST TMEM178A PZP CAMP RNF183 DDB2 PAX8 PILRA CX3CR1 CD8A INPP5J TMEM255B ADK SMPDL3B NT5DC3 TLCD4 VGLL1 CDK5R2 KREMEN2 BATF3 SPINK8 FUCA2 MYH11 EFHB HMGCS2 NTN3 BRSK2 DOK5 LPAR3 COL28A1 SGCD LOXL1 KLRC1 LRRC1 IGFBP1 AKR1B10 MLKL TEX101 ANKRD55 SPINK1 LGI2 SOX6 GPR137C DNMT3B NLRP5 ANO2 UNC5CL ADAMTS6 OLFM4 SYT13 RGS7 DAPK2 LBP SST EPHB3 RDM1 NPR3 KCNK2 HPCAL4 GREM2 OCA2 EVC REPS2 PGBD5 TNFRSF6B GGT5 CCL23 LAT2 PCK2 MUCL3 TRH SLITRK5 LY6G5C SYT3 FAR2 GPR4 THBD ABLIM2 CBLN4 ST6GAL1 GLYATL2 ZPLD1 CHST4 ABCA5 LIPC SLC26A3 GP2 ACADSB B4GALNT3 FNDC5 IGSF9 NCAM2 TEKT3 NCF4 SF3B1 GPX5 PLAAT2 SULT2B1 SUSD4 SLC35G2 CCL21 DEFB104A IL1R2 PTGER1 CERKL ZBED2 GLIS2 ASPHD2 PLA2R1 IGF2 INSL5 CYP24A1 CYP2C9 MAP2K6 BIRC3 CCDC149 CREB3L1 CRB1 FBXO44 H2AC8 ALOX15 LIF TM4SF4 EEF1A2 GAS2 RPS6KA2 PLAAT3 TESMIN HCN2 GAL3ST1 FAM167B TGFB2 CYSLTR1 SERHL2 CD37 ECE1 SLC6A9 AADAC C1QTNF3 COMP AGMAT COL6A6 WNK4 ADGRF1 RHBDL3 SLC15A2 ACCS EYA1 GAD1 FASLG SHMT1 CYP3A5 CLUL1 TMEM150C ATP2B2 PTGIS NEBL FAM110D ATP6V1C2 ARSB ARHGEF9 ACAT2 CNN2 HAS3 CLSTN3 ENO2 CLSTN1 TCIRG1 AOX1 CNN1 NCCRP1 FLRT3 ACADL PEBP4 FXYD4 BANK1 LRRC45 RGS16 TTC21A CATSPERB PHACTR3 RGS20 PHOX2B MTCL2 SLC1A2 NELL2 RNF39 SIX2 TTYH2 SPINT3 CMYA5 CNGA1
Column: 41598_2018_29462_MOESM2_ESM.xlsx-TableS8-Unnamed_6
Caption: cycle and these were combined as proliferative (P) stage for most subsequent analyses (Table **S1**)  Dataset 2

Genes (45): AMY1B TMEM196 SMPDL3B BMPER CTNNA2 ATP6V1C2 POU5F1B CXCL13 APOA1 C7 TNFRSF18 RAB11FIP4 EPYC PCDH19 PKHD1L1 ALDH3B2 PCOLCE2 TIMP4 CCDC148 SCNN1G GNG8 SCGB1D4 RERGL LRRC15 PIGZ PRDM1 SHISA3 KCNS2 SYNGR1 RIMBP2 MAGED4B ZBP1 RBM20 REN TMPO FAM110C CNIH2 SLC22A3 CAND2 LIN7B ADAM8 CYP4B1 EDN3 PKD1L2 CHP2
Column: 41598_2018_29462_MOESM2_ESM.xlsx-TableS9-Unnamed_6
Caption: cycle and these were combined as proliferative (P) stage for most subsequent analyses (Table **S1**)  Dataset 2

Genes (2394): UBXN2A CAT TRAPPC4 GLO1 TMEM216 TMEM254 ZC3H12C BLTP3A RNF10 TRAK2 CDV3 SLIT2 ETF1 CORO2A USP14 FKBP7 B3GALT6 CYFIP1 PCDHB2 ITGA9 ALOX5 RPS20 EXOC1 ANKDD1A SLC67A1 BNIP2 RPH3AL SLC25A3 DUS1L XAF1 WRN QSOX2 PGGT1B NINJ2 KLHL2 ST3GAL1 MDH2 DYNLT2B GEMIN4 CEP104 RPL17 RMI2 SGSH HPS6 FOXP1 PCYOX1L CCDC77 EIF3CL ITGB3BP JAK2 CCDC91 GZMH ZFPM1 DDR2 DMTF1 ABHD6 PPP1R26 AXIN1 CDC42BPA POLR2C TSPYL1 ANXA2R SPI1 ATP23 TRNT1 DIS3L CYP4V2 PTAR1 HMGN2 ZNF626 MKNK2 CKS2 MRTFA KAT8 TMC4 TP53I13 ZNF586 UPF2 WLS MLST8 CCT5 MSH3 SIGMAR1 MAPK9 SDC1 WASHC3 MAL RPRD2 TOR1B RRN3 CKAP2 SLFN11 TLNRD1 PGAP6 DACT1 C9orf72 PTTG1IP RUVBL2 ZNF585A ZNF384 RAB33B CRAMP1 GOLPH3 EGFLAM LRRN2 GTF2H1 PDSS2 RMC1 SIMC1 WDSUB1 ZNF34 SMAD5 DYRK1A DOP1A MANBA SH3YL1 WDR55 SPACA6 ARL16 PDHB PIGN DHRS4 PAX8 EHHADH SLX9 PEX6 REEP6 GDE1 LIG3 MORN4 HACD1 UQCR10 LEPROT HMGCR AASDH WBP11 SVEP1 DCPH1 DYNC2I2 ARPC5 EPHX2 CSTF3 BGLAP CERK ACTR10 DNPH1 ARMC7 VAPA SDHA KRT7 KLHDC2 DUSP10 WDR70 TRAPPC6A HMGXB4 RAD51AP1 TMEM222 PIP5K1B ARHGEF16 LMNB2 TRIM32 RUNDC1 AP4B1 SPSB2 HFE PACC1 ENTPD4 FDX1 GUF1 LRRC58 EML2 RPL31 EEF1A1 SULF2 YIF1B XYLT2 RPL34 YWHAH PNISR FBXL5 POGLUT1 DGCR8 UQCRC1 SLC10A7 PPAT YJU2B GGCX CMTM3 UBR7 OPA1 MED16 TM2D1 PPP3R1 PPP2CB HES6 TRAPPC2L NSA2 VASP RSRC1 NNT CGGBP1 EEF2KMT SUSD2 TAGLN2 INO80E MSRA RAD21 LONRF1 NLRP2 CNN2 WDR48 RBMS2 NANOS1 DNAJC18 RFWD3 ATP5IF1 EPHX1 DARS1 ABCA1 ZNF550 NFX1 KLHL27 ICOSLG SFXN2 ZNF235 HLA-DQA1 ING4 TSC22D1 NUFIP2 ZZEF1 STAT6 CINP LACTB2 PYGB CCDC25 TIMMDC1 DBNDD1 ACOT11 NAALAD2 PPCS IFT57 KLK11 RBM39 ZHX2 LARS2 HPS5 ZFP14 ACTG1 LSM7 LRWD1 ZNF398 SENP2 CLIC6 CNPY3 TIMM22 NUP93 GNL2 TST IRF2BPL PSEN2 L2HGDH SDHC ARHGAP24 PPP2R5A HSPA4 PLCG2 BSG CAVIN3 PDLIM1 HSDL2 CYBA RPLP1 EI24 PGM5 CELSR2 SLC39A8 ST6GALNAC3 RADIL CDC42 WDR1 ZDHHC11 PDPR GNL3 APMAP WASHC1 SRA1 NEK6 PGR NOSIP SMARCE1 MIDEAS ANKRD27 BORA GSTM5 LCLAT1 NUP42 RETSAT RPF2 RAB27A SELENOT PLEKHB2 SEMA4B CYP2J2 SPAG9 ADIRF SLC2A9 ZNF471 HMGN4 TRMT10B SPTY2D1 STING1 SFT2D2 CARD8 NPRL3 RNF213 AGFG1 CRLS1 DOCK6 RAB8A NMT2 SNRNP27 TUBB2A RPL37A ZNF792 FN3KRP SMG7 DUS3L MRPL35 EML1 WDR74 SELENOW NMRK1 MIIP SNX1 ZNF573 YIPF1 ASCL2 TOMM7 CFDP1 IQCB1 SNRPD2 CANX ASB6 KDM3B IL32 DELE1 AKAP7 UHRF2 PHAX CRELD1 NUDT2 ANGPTL4 TOR1AIP2 YWHAZ TPD52L1 PLA2G12A MITD1 TTC27 MTCH2 SAMM50 NUP50 RNF7 CHMP4C TTLL1 CHCHD2 PHAF1 ZNF181 NMT1 RPS21 TRIB3 ARHGAP17 ALX1 EPRS1 AKR1C4 GCDH LIPA MT1E ASTN2 PILRB PLIN2 OSCP1 SRP68 DENND1A MAD2L1BP ZFAND2A SNRPB ZNF17 KLHDC4 PKP4 MED10 SYMPK RBM33 MTHFD2 CTSD BAG4 LSS TBX3 ZNF426 LINS1 MED21 ATG12 GALK2 RIOX1 AK2 AAGAB MON1B DRAM2 ELOB DDX1 NADSYN1 NQO2 PYGO2 ANKRD16 MRTO4 HAGH RIOK2 TIGD5 SRSF10 TXNRD1 KBTBD11 PHF1 RRP7A BUB3 MAP1LC3B ATXN3 MED19 MSMO1 EIF5A TRIM4 ADD3 FBXO42 FBLN2 ECM2 ARL17B ATP6V1G2 TAPBPL AGPAT1 PEPD LYSET ZNF438 ARL4A GPATCH2 SPHK2 PCED1B IFT38 TMEM14B IRF7 DPYD UNC119B CTSA ENOSF1 SLC18B1 TMEM97 SLC37A3 DSTN GART RBPJ C9orf78 GRHPR MYH9 PRDX6 EXT2 ACADVL ERI1 GNAI3 CCDC66 CHCHD4 SAP30L TMEM208 BKGD NRBF2 GABPB2 LPIN1 COPS6 OXTR AKIP1 LYAR KHNYN ARMC6 GABARAPL2 MTHFD1L RPS23 LMBR1 MRPL19 USP48 SP1 PSMA6 BBS2 GLS PPP4C RPAP2 MSTO1 HECTD3 FIBP GTPBP8 BRPF1 SZRD1 RPP38 ZNF23 CHSY3 EXOC2 IFI27 ZBED5 PLA2G2D RPL10A YIPF5 CPSF2 FBXO6 TFB1M WARS2 WWP1 LIAS FKBP1A PDCD5 NAP1L5 TTC3 ZNF654 SOX7 NOAZFP TMEM44 MRI1 NSUN7 UBA6 BRK1 CHRNB1 USP16 NHSL3 MXRA7 ST7L RERE ACBD3 IDH2 CPNE1 TTLL12 PPIE C12orf43 MRPL2 DECR2 CRBN CCDC71 NAAA CD164 BMPR1A ENTPD6 ST6GALNAC2 PPIL1 SAMD9L HLA-DMA BTBD3 TMEM184C GAB2 ACP6 SINHCAF PRDM10 F2R LYZ PLD2 FAR2 RAB11FIP3 LIPT1 TYW1B IMMT FAM234A EDNRA TOMM5 MRPL50 RPL8 KDM3A PIK3R4 RBM47 MRPL38 COPG2 SAT2 TMEM106B SNX19 FPR3 MTMR2 COQ10B ZNF358 SLF1 GCLC TSPAN8 AKTIP EPB41L5 EMCN AGTRAP RNLS TJP2 HNRNPA2B1 VAMP5 ATP5F1D SH3GLB2 NASP SMIM19 HNRNPH1 RTN4 LIMCH1 POLR2D SLC35F2 MPPE1 CHCHD10 DHPS PPP4R1 PRIM1 SKP1 TMEM267 SH2D4A OPA3 PGD ALDH3B1 CUL5 RELL1 TSEN34 SNRNP35 CBR1 TXNRD2 CIMAP3 PRPF40A TPST2 MMUT MRPL54 LYRM4 COX6B1 NINJ1 G3BP1 CSTB MIEF1 ACVRL1 ANAPC13 UBA52 ACOX3 KRIT1 SLC44A3 NAT1 TMBIM4 HRAS SMARCB1 RAB24 NUTF2 CIB2 QDPR CLCN6 BCL10 DHX16 CXXC1 ZNF211 CCDC9B ZP3 MMACHC CD8A SUDS3 PPP6R3 CABCOCO1 FAAP24 FOCAD AKAP1 TRAPPC5 EIF2AK1 AIG1 RPL28 ARL14EP PLCH1 B3GLCT LMAN2L ZNF559 TBC1D9B MOCS1 CDK20 PITRM1 ZNF304 GNG12 MRPL18 FCER1A MCRS1 CENPV CTSH MLKL REX1BD RIPK3 IFIT5 WDR86 RAP1GAP NUDT9 LANCL1 SLC33A1 BANF1 INTS10 SFTPD PGAP3 TMEM9 MSX2 MAP3K12 PJA2 DUSP14 CDC50B ZDHHC17 RBM17 DYNC1LI1 TIMCC OPRL1 DHRS4L2 ZNF333 RABGEF1 ZSCAN32 BARD1 IL10RB ZNF653 MORC2 NUBPL SLC9D1 PTBP1 UVSSA NELFCD OMA1 FAM171A1 B4GALT1 TEKT1 SETD4 PAICS HLA-DOA SPART CNIH1 BBS7 CLK4 CES1 EVPL TYW1 ANXA5 ZC2HC1A ACYP1 OSTC ATP6V1E2 ACOX2 USP39 KLHL36 YME1L1 FASTKD1 LRCH4 DRAM1 TSEN54 FBLIM1 TEX2 ZNF839 TPRKB KCTD6 NRBP2 STIM2 CDC23 EID1 EEF1D RTN4IP1 PREPL OXLD1 TTC38 SMYD4 PISD GCN1 LSAMP ARPP19 SLC30A7 SCAND1 MBNL1 CD36 HOPX SYNGR1 SH3RF3 PSTPIP2 MPST KIR2DL1 CAPS SKAP1 SERINC2 ERGIC1 EXOSC1 NSUN4 BLVRB CX3CL1 ZNF518B DYNLRB2 SMUG1 ZNF234 ZNF266 SLC25A37 MVB12A SPOUT1 BCL2L11 PIEZO1 TRIT1 GABARAPL1 CSRP1 INSIG1 DDX18 RNF4 HSD17B12 MCM9 UNC45A SPCS3 PACSIN2 KTN1 CAPG SURF1 PSMB9 UGDH RAE1 PNO1 MT2A ZSWIM7 AGAP6 FBXW8 DEF8 CCDC50 SPTLC1 NDUFA12 MIMS2 TBC1D2 UBE2E3 PIK3C2A NOP14 MRPL53 IRF6 SLC30A9 ACOT1 CYB5R1 CHMP2B NT5C3A THG1L SLC7A2 XPO1 SLC27A1 GAS1 BCCIP USP22 ZNF174 TAF1C ASB13 CHML FAM162B HERPUD2 ARHGAP1 ATP5MJ SCCPDH RCN1 GIPC1 KLHDC8B USP4 C8orf33 SLC25A16 PTRH1 CENPB RAI1 UPF3A ARHGAP23 ZFP82 IFT52 LXN LRRC40 SP4 SMN1 MRPL34 PSMB3 ECH1 MRPL9 TRIM13 SMC6 MFSD12 ADCY4 DHX9 DPYSL3 PRICKLE1 PRPF38B RBM26 SPRYD4 TADA2B EEF1AKMT3 KCNMB2 SLC38A10 RNF138 L3HYPDH BTN3A1 SLFN12 CAST DDX59 ZNF837 CASP7 ABHD12 BRD3OS ACOT4 PPP2R3C CEP89 GAPDH SPP1 FES KCNK1 ECPAS PXMP2 INKA1 MVD ARL6IP4 HMBS MEGF9 METTL27 SERPINB1 TTF1 POLDIP2 OPTN METTL17 PRICKLE2 NENF ATF3 CCDC127 TRMO TIGAR TFPI VPS26A CDKN1B PSMD5 PCYOX1 PRTFDC1 R3HDM4 TM9SF3 ARHGEF18 CDK5RAP2 NUMB ENDOG POLR1F RPS15A ERICH1 ATP8B2 ECHDC3 UBR2 SCAPER STXBP3 EIF3B TWSG1 ATG10 ATP13A1 PTPRCAP CAMK2D LRPPRC ACYP2 NAPEPLD MMP7 U2AF1L4 CDK2AP1 PI15 DNAJB11 NDNF RPS10 FBH1 OAT OXR1 TRIM38 PWP1 PHOSPHO2 MAPRE1 HDDC3 CPLX1 KIAA0513 PRPSAP2 ANXA11 PPFIBP1 TOGARAM1 PSD EPS8L1 MAP3K2 MAN2B2 LHFPL6 CHURC1 RECQL GALNS CISD1 SRBD1 ARHGDIA CLDN20 DEDD SCARA3 SURF6 DNLZ DIP2C SERTAD3 NR2F2 YWHAE PNPLA6 SMOX SLK GALM VIM CYBC1 DAAM1 ENPP1 POGLUT3 BBS10 CCDC32 OSTF1 EFNB2 RFC4 MIS18A IGFLR1 SOCS5 COQ10A CROCC RPS27A SERAC1 NUDCD2 OSBPL5 INSIG2 DENND10 TMEM203 BRCA1 PPIL3 WRAP73 EIF1AD CYBRD1 PLEKHG2 MRPL52 SOAT1 MYOM2 BRMS1 MANEA NOP56 CZIB UCP2 ATP9B TMEM140 USF1 AMACR KLHL12 CFAP36 ABCC4 HLA-E ZNF543 PRNP NUCKS1 SMIM8 ZSCAN31 COX7A1 ELP4 ITGB1 GPAA1 BTBD2 VHL BCAS4 SHLD1 RMP64 GNPDA1 TAF1B SNAPC1 NSFL1C KYAT3 FBLN7 VEZT RGL2 GMPR2 SLAIN2 GTF2H4 TRPC1 SCG5 CEBPZ PIGC RPL13 RPAP1 DERL2 UGT2B7 PATJ TSHZ2 SHPK MRPS24 SEMA3E TRIP11 NDUFA10 SLC25A45 ZNF175 TFCP2 KIFBP CLDN1 INPP5E C1orf174 ZNF264 IPO8 OAS1 DHX38 GSTO2 TTC12 CDC42SE1 SDAD1 GCHFR NUCB2 ZNF318 TMCO1 SHANK3 CYB5D2 ITGAE LRRCC1 RPS11 DTD1 OLFM1 SEC11A ZNF467 TXNL1 VKORC1 SPATA7 TMEM107 KDELR2 ZCRB1 PTGR1 MX1 SHROOM3 CPNE3 RGPD8 NDUFV3 C2CD5 ITPA NAXE C1QTNF6 GSTZ1 PDCD2 ANGEL1 KNSTRN CFAP418 GARNL3 COQ9 YBEY ZBTB9 MRPS10 CLEC2B GIMAP2 CRELD2 PAK2 TSPYL4 RPS6KB2 NUCLEOLIN PMPCA PDSS1 ENAH TTC39B DUSP22 NUDT7 FECH SF3A1 EOGT PEX7 DSTYK IPO7 POLR1D TRAPPC1 RPL7L1 NSMAF CFAP97 SLC38A1 SH3PXD2B RBM18 SLC34A2 WDR4 SIAH2 RPL37 CEP350 FOXRED1 SEC62 TIMM10 KANK2 PRR14L ANXA6 SCHIP1 LYRM7 ZFAND1 UEVLD IGF1 BIRC2 BCKDHB JAK1 TRMT112 TTLL5 POLR2J2 LYSMD4 GPNMB SCAF11 TEX261 GALC LGMN RPL12 FOXRED2 ICA1 CD96 WARS1 HSD17B7 USP47 RABEP1 GAA SRR POSTN TPGS2 GIN1 ADCK1 SLC35B4 IVD MCCC2 AGBL5 PHYH PURA RER1 TBC1D7 RPUSD4 SHFL GSTO1 UBE2L3 SERGEF DENND2D IRF2BP2 CCT6B HAUS8 GPC1 RFESD EMC10 IL10 GPR137B SESTD1 PPP1R21 ABHD4 TRMT44 SLC25A26 SNCA CFAP20 ABCA8 CFAP69 OLFML2A THUMPD3 RSU1 SVBP CTBS SCMH1 DHRS1 CDC42EP5 SNX4 RNPEP INTS4 ANK3 TLCD3A TECPR1 PPP2R2A COPS7B C1orf198 VAMP4 SENP5 NEK3 KLF12 POLG2 MGST3 CCDC92 MMP11 ZBED3 VPS41 LIN52 WDR37 ECI1 ST6GALNAC4 LNPEP THNSL2 LIAT1 FBXO17 SPPL2A RBP5 FADS1 BRPF3 IFNAR2 SMIM11 PARM1 ZNF525 CSHL1 EIF3H SUCLA2 C6orf62 RAB17 PIBF1 CYP1B1 PDE4B UQCC1 HSPA13 GATB LRRC8E MRPS27 SPG21 STRIP2 OSGEP BEND6 PIGP TAB1 TGFBI SNX29 AIF1L RPL18 EIF6 CRYM HAUS4 ACSL5 ARRB1 EBAG9 LEMD3 GPN3 RFXANK SLC2A10 AGPS GTPBP4 TXNL4B ELL NECTIN2 GDPD5 RAB38 DIMT1 ARV1 FAM120B ZNF571 RNASE1 ADARB1 IDUA RNASEH2B MASTL TMUB2 EIF4G2 LSM8 STXBP2 DCBLD1 TMX4 RHOG PHB1 INIP SEC13 SPECC1 NISCH DHRS12 MTRR DENND5B RBIS LAMC3 CYTH2 SMU1 NAPSA GRINA CCZ1B AP3B1 CTC1 CENPN TBC1D15 HNRNPL ZNF502 RAD51C ASRGL1 RAC1 PYROXD1 P2RX4 NUP88 HSPA12A COBL RYBP MRPL42 ASCC1 MYOF UQCRHL MBTPS1 TBC1D16 NDUFS4 NTAQ1 C12orf57 TMEM230 CRIPT BCL11A CCT8 LDAF1 HMGN1 DGUOK DSP EAPP TMEM115 CHST12 CFAP300 MRPL21 MRPS31 ACCS MTHFD2L UFSP1 MRGPRF MEX3C DRC4 MIS18BP1 SLC25A12 NUDT14 SLC39A10 SLC31A2 WEE1 PDIA4 FAM241A ACACB AKAP10 POLR3E ITPK1 CFAP263 BTBD7 RABGGTB PSMA5 GNB5 TICAM1 METTL21A TAF1D C4orf33 ERN1 DBNL C14orf132 THAP6 TEFM TM9SF2 TOX4 SSBP3 QRFPR EIF3C NAGPA SPRED2 RUFY1 AMFR PDS5B ATG7 GALNT4 ALDH3A2 ADAM15 SNRNP25 LDAH ZNF669 CELF1 STOX1 LRIG2 SLC41A2 RHBDD2 SLC7A5 TENT4A PPP6R1 ICE2 PHF5A EVA1A SCARB1 EIF5 ATF5 AKR1B1 IFI27L1 TMEM143 RPL9 ESD EIF2B2 ZNF77 PTK2B AP3M2 CCSER2 LDLRAD4 ITPKB DYNC2H1 CWF19L1 TMEM94 NSUN6 EEF1G MRPS35 PSMD2 DNAJB4 ZBTB22 LUC7L EFTUD2 SPATA2L MUL1 ERAP2 CLHC1 SMIM14 ZUP1 NAALADL1 GGACT TUSC1 USP36 LPP TMEM204 MTMR3 BCL3 LAMTOR5 CLDN23 RPA2 RPA1 AP3S2 ARL3 CEP57 SPAG7 DYNC1LI2 CTSZ ICE1 CD320 CLIP1 CIAPIN1 SH3BGRL2 ODF2L TMEM80 H6PD ZNF593 PRKCI TSPAN15 AP2M1 RGMB LTBR BNIP1 METTL5 TTC32 CCDC121 GOLGB1 MAP1B CTSK CUL4A GPX7 PRMT5 OXCT2 VRK2 FEM1C TRAPPC11 ABCF2 GLRX5 RPL32 ATOH8 PUS3 CTDSPL NIPSNAP2 TCP11L1 METTL13 CTDNEP1 RAP1GAP2 CDKL3 GJA4 ACSL3 TIGD7 MOCOS RREB1 TRIP13 RAB4B VPS13D MIS12 GM2A CALCOCO2 SQOR AASS FAAP20 EPC1 TAF10 BRD9 RNF167 MPZL1 TLE2 ETFRF1 DET1 TBC1D4 ADGRA3 ZC3HC1 IL15 BBX DDX24 KIAA0586 ABL1 CHRAC1 CLPTM1L USP1 RBM23 CBFB KATNAL1 BACE2 DHX58 TMEM120A NACA ATPSCKMT SLC30A5 NEK11 CALCRL LHPP DCTN5 JUN MEAF6 CAPZB EXOC5 ARF4 PGGHG SNRPN ATG14 DHX36 GNPTAB UROS TAX1BP1 CBR4 SLC3A2 CSE1L PAG1 OCEL1 POLR2J CLN5 ACTB LPL GPER1 CERS6 URB2 TRIP10 STAM2 PLOD2 ZCCHC9 TCTN3 CEP135 SETD9 S100A10 TMEM176A WWP2 MCCC1 ACER3 MAEA TJAP1 ZNF320 MRPL43 KIF16B DACT2 ARL1 TRIP4 LARS1 USPL1 GZMK TRIOBP FAM149A POLR3A FDPS RPL23 CALHM6 C22orf39 SETD6 ZNF232 TSEN15 ENTPD1 C1orf115 SAR1A AGPAT2 SLC2A8 CA2 SPECC1L RCAN2 MRPL48 ASL MLF1 CHMP6 NSMCE1 PCSK7 UGT2B17 CCDC28A CAV1 CLBA1 TRIM39 FZD8 CDC123 VAMP3 DHFR2 TRPT1 ORAI1 ZNF772 GOLIM4 FARP1 ARMH4 TAMM41 NAPRT RWDD1 ANKRD6 CRYZ IFNAR1 RXYLT1 ZYG11B RALGAPA1 GLYR1 GHITM TSPAN33 HDAC4 TSPAN13 COMMD5 NUP43 FBXO3 C1GALT1 PIAS2 CPSF1 HOXD11 TMEM39B HSPA2 HLA-F PASK DAB2 RUFY3 SART3 TEN1 PAAF1 TLN2 ZMYND12 KCTD10 SEH1L EXOC3 TNPO3 ATP5MC1 CHKB MIX23 SPTBN1 OSTM1 CCDC117 ROCK2 FCGBP GSTM3 UGGT2 ANO1 OXA1L LAMA3 CAPRIN2 NR2C1 COL1A1 ZNF285 P4HTM DYRK4 SFMBT1 DGKQ ZNF845 LGALS8 POLR2E HSPBAP1 MFAP2 IMPA1 SLC41A3 COMMD9 FLAD1 TRADD EED SFT2D3 INTS12 HKDC1 BIN1 ARHGAP30 GPATCH4 TUBG2 KCNK6 ZNF302 ZNF598 POLR2L WDR18 PYROXD2 HMBOX1 SLC44A2 CUEDC2 TNS3 PSMG2 HOXA5 SGCB SPATS2L NOB1 ALDH5A1 COA7 VDAC1 CHMP1A ZNF787 MRPL11 FOLR1 OSBPL2 POR FAU ATP5MG HSD17B11 PRMT2 TPCN2 HSDL1 ZFYVE19 PCBP2 DDX60L N4BP2L2 RNASEL ARPC4 RBM14 INO80C XRN1 VPS9D1 DNALI1 CRNKL1 TMEM170B ANG NDUFB5 CCPG1 TSC22D2 HMG20B HOXB7 UBL5 STK24 PCBD2 DNAJB12 REXO4 TAF1A PPFIBP2 TAF7 GPRC5C NDST2 ZNF322 ARNT RPP25 DNAJB2 ALDH9A1 FTO MANBAL CDC7 FTL PAEP TMEM50A CTSF JMJD4 FHIP2A SLC16A5 PPP1R15A MCM2 CFAP91 CACFD1 GFRA2 ZNF721 COLGALT1 CASP9 MBD2 MED29 LNPK POLR1E VPS37A TSFM PLD1 ULK3 JAG1 CADM1 RPL14 ALDH7A1 ELP3 MED4 ADIPOR1 KDF1 PTPRD NWD1 D2HGDH GPC2 KCNJ2 CBLN3 PTPN2 RNF144A DYNC2LI1 RHOD ANKRA2 TPRG1L ALDH18A1 CLEC11A FMO4 INF2 RRP15 HOXB8 BPHL FAHD1 TXNDC5 IFT46 MIB2 WAC PSTK ZBTB21 MKRN2 CD151 TSPAN14 N4BP1 VWF PDGFRL HACD4 EID2 UBE2Z PHIP PNRC2 BABAM1 FZD6 SEC14L1 ASAP1 STYXL1 USP6NL ATP2B4 EMC9 CARS1 E2F6 EP300 UBQLN1 NIP7 UBA3 MKKS SELENOO LYPLAL1 GALT PLA2G15 SNTB2 CEP44 CEPT1 G3BP2 SIVA1 FXYD5 EMC8 CARS2 TCN2 UBR4 PKD2 ATP6V1E1 SDF4 CAPSL CST3 CHDH SMARCD3 KMT2C AGAP3 UBAP2L FTSJ3 EXOSC6 SMAD6 PPP6R2 UTP15 MACIR DNAJC15 HOXB2 GRTP1 CERS5 CHN1 NFXL1 POFUT2 SMC2 URM1 PLGRKT INPP5K TMEM18 BORCS7 ITPR2 RAD51B ATP11B DNAJC21 TEK UBE3B MUTYH PKNOX1 ABI3 ZBTB35 SRPRB ASNSD1 CNOT11 DYNC2I1 DTX3L PDE8A RFC1 ERMAP ZNF696 MTFMT BMP4 PPDPF SH3PXD2A PRKAR1A C11orf58 NRDE2 MUC1 GOLGA4 TMEM200A TMEM177 CDC34 CGNL1 MFF EIF3A TDG NEDD4 TIPRL TMEM255B IQCN MAPDA MRPL36 STX7 TRIM5 RBFOX2 SP100 MFSD6L KDELR3 PHYKPL CISD2 GIMAP8 NGLY1 WDR72 NUP35 GMEB2 COL4A1 RNASE4 ENTR1 SBSPON TRPC4AP PAQR8 RHOT1 PIEZO2 EIF2S1 SHMT1 TM9SF1 METTL4 VKORC1L1 GBP4 RBPMS AK3 EIF4G1 LAMTOR3 ZCCHC24 GSDME EIF2AK2 ZNF783 COA1 PEAR1 UBE2J1 HIKESHI MCM3AP ARHGEF35 HTT PUS7L H2AC25 NCKIPSD ECD GSDMD SP3 HIBCH TES SUMF1 TRMT61A NKG7 PRMT6 ANPEP ABHD10 APOBEC3F ATP1A1 RTEL1 UGT2B11 MS4A7 DAP TTC14 C1orf50 NAB2 WDR41 RRP8 PTBP3 RPS26 METRN ATRAID PIGX HELQ CTU1 RDH13 RCHY1 KDSR GSTM2 RNH1 SPATA20 TCFL5 NPEPL1 SDC4 CMPK1 CLN8 SNIP1 RPS6KB1 CUTC RBCK1 FUBP1 PELO POMT1 RRS1 FKBP2 MZF1 TRMT1L MED20 TACSTD2 PCDHB12 AGA ELP5 PITPNA ZNF425 PHLDA3 MTFR1L DNAAF9 RHBDF2 CBX4 CTSB EIF2S2 H1-0 DCAF5 POTEF DTNBP1 TPM1 CBS RHBDD1 CDYL CNN3 ZC3H8 VCL NSUN2 SPTLC2 CCAR2 CEP192 ORMDL1 DMXL1 ZFP1 CDC50A DCP2 WDR82 DNAJC27 R3HCC1 APOBEC3C FHIP2B CHPT1 C19orf12 ARB2A MAVS RARRES2 STX8 NIPAL3 PHLDB3 LY6E NDUFS5 DPP7 MAP3K8 METTL18 MGMT PSMD1 HEBP1 SLC35F6 MAN1A2 COQ5 IQGAP2 TSPO BCAR3 SRRM1 GNA15 SUGP2 TFG HIBADH YEATS4 COMMD2 ZNF544 ARHGEF19 PEX5 HLA-C ART1 DMAC2L CENPH ANKRD22 DUS4L KYNU MED8 HSPA1B DCAKD TMED4 AZIN1 RNF103 PSMD3 SYK CD3D TP53 H2AJ APIP MRPS7 ZNF776 JMJD6 DHRS7B XRCC1 RSPRY1 VAMP1 GNE VAMP8 TPP2 ATP5PB ATRN DPH3 TFAP2C CACNB3 APTX LYSMD1 RBM4 YWHAB ZNF160 INPP5F SACS PAOX SAAL1 ANKLE2 DAXX ZNF576 RESF1 TCP1 ZSWIM6 SLC35H1 SPARC LONP2 ENC1 STAT1 PRDX3 NEDD8 ADI1 VRK3 ZNF205 ITCH SYBU RPL36AL NRP1 ZMAT3 ZBTB25 ACD PRF1 ZRANB1 TTI2 SNX16 DYNLT1 ZNF37A GNA14 CDS2 SNURF MYO5B RPL26L1 DSCC1 PDCL3 TRAPPC6B RRM2B FASTKD3 SAV1 POLR3K NME7 FCN1 IMMP2L HABP4 AGPAT5 OLFML1 ZNF439 PPIC RSPH3 TP53RK PPWD1 MICU2 SPG7 TMEM128 EBNA1BP2 PNMA8A RNF150 UBXN2B TENT2 BMP2K EMC6 C1orf54 SNAP29 TMEM245 UBE3C RASIP1 ROR1 EXOSC7 FTH1 AGR3 ARSB CCNO PUM3 AMZ2 STX2 PLCE1 SULT1A4 NUDT18 VPS28 CD34 AKR1C3 PCGF2 TRIM68 ID1 MINDY4 NUMBL INTS2 DPYSL4 MTRF1L SRP14 ZNF324 GGH COG4 C21orf91 PLA2G4C PNKD CTNNB1 TBC1D19 ZMYM1 METTL26 CUTA DEXI TM7SF3 GFM1 AHCYL2 TOR3A NOSTRIN JKAMP ZBTB2 GSTM1 NDUFAF1 CD47 SLC29A3 SRGAP1 DCP1B NCEH1 NTPCR HAX1 RPAIN MAU2 ATG4C FUCA2 CFAP298 MAPK13 FBXO28 CFAP410 PALM PCDHB4 NAPG BTN3A2 WIPI2 MRE11 OGFOD3 TOGARAM2 SUB1 POLA2 CREB3L2 WDR6 EXTL3 C2orf68 ABRACL KDM7A MIF TNC UBA7 GNB1L AQP12B NOP58 PRPF4 MBD1 ZNF800 IFNGR2 ARSA CLYBL IFT74 B4GALT5 TRA2A XPC TESC SYS1 TLK1 TBL1XR1 LACTB SSR3 TAGLN RRP12 FASTK EDF1 MTHFS CC2D1B ZNF609 RIPK1 RPS7 MRPS21 CENPQ FKBP14 SHE TMEM59 PPP1CB SAYSD1 KIAA1328 CEP63 CEP41 ETFDH ALG8 GLTP ZNF75A TRIM27 ALDH6A1 PNPLA8 KRT10 DCAF4 NKX3-1 BRIX1 PAPLN FIS1 ADD1 SYNCRIP PCDHB16 CARD19 SERPINE2 SNX6 ANKMY1 HAPSTR1 PKN1 ZXDC AVEN PECR RIGI NAPA AP5S1 STRADB TMED3 IFI27L2 BID ZNF3
Column: 41598_2018_29462_MOESM2_ESM.xlsx-TableS10-Unnamed_1
Caption: cycle and these were combined as proliferative (P) stage for most subsequent analyses (Table **S1**)  Dataset 2

Genes (249): PEX5 RPL13 MAP3K2 CCDC28A BANF1 ARSA ANKDD1A KLHL36 HSPA2 SHROOM3 VAMP1 NUP35 TLE2 MYOM2 MBNL1 MEX3C PIGP PHYKPL TMEM120A GSDMD CALHM6 SP100 MRE11 CYP4V2 MIX23 PPP1R21 ZCCHC24 RGMB DDX18 DMAC2L SLC38A1 TFG ODF2L GTPBP4 CEP63 RAD21 GSTM1 IFIT5 TRIT1 FASTK HTT DGCR8 RNF167 U2AF1L4 TMEM128 SMG7 PSMB3 CAST CLK4 DDX60L EXOC2 MMUT ARL4A LYSMD4 RADIL CPLX1 PYROXD1 GZMK TTC32 PPP3R1 COMMD2 METTL5 AAGAB RPF2 RDH13 COQ9 DNALI1 EIF2S2 ZNF235 NLRP2 POLR1D TIGD5 LRRCC1 UGT2B11 BTN3A2 CAPS WDR86 IL32 GTF2H1 ABCC4 HACD1 TM9SF3 TMEM80 TSFM SLC35F2 NIPSNAP2 CTDNEP1 DNLZ ZFYVE19 ZNF586 HFE CTBS CX3CL1 PAK2 ENTR1 MTFR1L LIPA DTNBP1 UVSSA SLC7A5 HLA-DMA TXNDC5 TUSC1 RBM23 EMC9 CD151 DHRS1 DUSP14 MRPL19 CELF1 WDSUB1 SPATA20 SAP30L TPM1 SERPINE2 SMAD5 MPPE1 HLA-C NOP14 SNURF BBS7 POLR2C CC2D1B ARF4 CRELD1 TRIM68 ECHDC3 EIF4G1 AMFR ZRANB1 MRPL38 SACS MAU2 MRPL48 MON1B RPL36AL TRIP10 MAN1A2 TCN2 GSTM2 RPA1 TSPAN13 FBXL5 CAPRIN2 RREB1 GGACT SPARC ZNF264 ZNF174 RBCK1 IFT38 MRPL52 SNAP29 EEF1A1 NMT1 KRT10 GPATCH4 FKBP1A MTHFS NUDT2 RPS21 BTBD7 MRI1 DET1 OSBPL2 RNF7 ZFAND2A CPNE3 DAB2 CDC42SE1 RAB27A GGCX PCDHB2 RNPEP PPP4R1 SLC2A10 GNAI3 COL4A1 RALGAPA1 HNRNPL KLHDC4 UBA7 CHCHD10 ZNF34 ZNF626 POLR2J ALDH18A1 NSFL1C UGT2B7 KHNYN TCFL5 ZP3 RPRD2 EXOSC1 EAPP PRF1 MFF LINS1 DAXX CASP7 ITGB3BP BIN1 GOLIM4 WDR18 CHMP2B WARS2 FKBP14 DRAM2 EGFLAM ZNF438 LYSMD1 XPO1 TSPAN15 NAAA MTRR AGPAT2 TSPAN33 PPP2CB TLK1 TSC22D2 ZBED5 PIGN UBE2Z TMEM59 ARHGEF35 TRPC4AP MED8 DBNDD1 TGFBI NAPRT PATJ SFTPD MED16 GSDME FASTKD1 SLC16A5 ENTPD4 UGDH MRPL42 TRIM32 SLC25A37 MRPL18 RAB38 TDG GTF2H4 HLA-F CARD8 RNASEL NEK11
Column: 41598_2018_29462_MOESM2_ESM.xlsx-TableS11-Unnamed_1
Caption: cycle and these were combined as proliferative (P) stage for most subsequent analyses (Table **S1**)  Dataset 2

Genes (572): UBXN8 MORF4L1 DAZAP2 ALG5 CFAP36 ERP29 POGLUT2 CCDC90B HNRNPAB UBE2G1 ZNF280C CALM3 CDK12 ETFB DPH3 EML1 TXNRD1 SUCLA2 COPS8 LSM3 SLC25A46 OGG1 ZNF579 OAT ZNF408 HSD17B12 MRFAP1 CEP104 GNG10 STAM2 ADSS2 TM2D1 RPL35A COL3A1 TMEM203 MAD2L1BP SPRED2 RPL23A PPP2CB PRELID3A ACTL6A TBPL1 CSNK1G3 INTS1 LAMP2 MORF4L2 SAR1B PDGFRA RABL3 DBR1 CDC16 PRCC GABPA CTTN SS18 UGP2 KCTD21 MRPS30 MTFR1L SDHD SYF2 ARL5A ARF4 ZNF558 MLKL TCP1 ARMC10 COL1A1 RSPH4A UGT2B11 WTAP TSHZ3 NUP35 SLC22A5 FAM3C DYNC2LI1 NUP153 NFE2L2 PSMD10 CCNG2 OGT MRPS18C ANGPTL4 MAP3K20 PSPC1 RASL12 UPF3A KIF5B TMED7 COPS4 GMPR2 FAM135A ESAM SERF1B SDCBP ZC3H15 PPWD1 RPS29 TVP23B SERPINF1 SLC9D1 PCDH18 QRICH1 ZFAND6 PTTG1IP ATP1B3 PPHLN1 FNTA PAIP2 SOCS2 EAPP CD79A KAT6A MED7 SFT2D1 GOLM2 B2M CCDC59 TPT1 NDUFB7 APOBEC3F EEF1D SPAG9 HIF1A ESD ASNSD1 NFU1 COMMD8 LAMTOR2 ANAPC10 WTIP RPL21 MRPL42 FOXL2 ATL2 CCT6A VBP1 PSME3IP1 PIBF1 IPO7 DCN RBM41 SRPX UCHL5 EEF1B2 NGDN CALD1 JAM3 ABCB10 PIGY GPBP1 ELOVL1 CCNDBP1 NXN RBM18 ING4 RNF144A SMARCD3 GPN3 BZW1 EIF3J MXD1 SNX3 NEK1 CHI3L1 KATNA1 STT3B FBXL5 ZNF148 ZNF830 CLIC4 ZNHIT3 COL14A1 SMARCA1 DAD1 HNRNPH2 PPBP IQCK CDO1 CRLS1 RPS15A OSTC AMY1A MED30 EIF3M ZNF805 SOX18 ZC3H18 CGRRF1 TSEN15 FBXL6 PHF11 SMAD7 RNF146 TAF2 CD248 ZNF322 CNOT7 SCARF2 ACP1 PRNP ATP6V0E1 ZNF532 CD46 PSMA6 RPL26 HOXA11 UBA5 THRA ZNF213 KDELR1 RIOK2 CRTAP DPP8 AXL SCYL1 UBE3C ADAM10 TMF1 EIF4G2 ZNF14 LTN1 UBE2D3 ECD ALDH3A2 MRPL20 RPN2 INPPL1 TIA1 SNX7 ZBTB7A PLS3 RPS4X GHITM NUDT7 SLC39A6 HOXA10 PSMG2 CDV3 CLINT1 GRK5 APIP LMBRD1 ATP2C1 DLST PRICKLE2 SLC35F5 MMADHC CRK CHMP4A ZCCHC9 DERL1 TAF9 EIF1B SCAMP4 RPS27A HNMT FBXO3 CPXM1 RPAP3 CNRIP1 UBALD1 VPS29 CERK GSTA4 PRDX3 VPS28 DPM1 GNS GABARAPL2 GORAB CNIH1 TPM1 LARP7 PCCA TMEM123 THOC6 MRPL32 ARIH1 PFKFB4 PLSCR3 ATP5F1C RPL30 OGN BRMS1L ZNF331 DEDD2 COMMD10 DPH6 RBM7 SPTLC1 TMED2 SLC30A5 EEF1A1 BZW2 SYPL1 TCEAL1 ZNF626 FCGR3B PCNP NUP54 TSNAX GET1 DCUN1D1 AQP12B ZFAND1 ADH5 ATAD1 UBE2A EXOC1 ATP5PF JAK1 NUDCD2 ALDH1A2 PDZRN3 RNF11 VCAN NRP1 CCNC DNAJB6 TOMM20 SPOPL TMEM126B LUC7L2 DLD IP6K2 TBC1D23 ARMCX3 GNPDA2 SEC22C MATR3 THAP1 ISCA1 PSMC4 PSMC6 ARMCX1 GAR1 SPARC BTBD10 PPFIA1 RBM3 TBCA NCKAP1 PURB ARFGEF3 NUDT11 SLC71A1 NLGN2 MNAT1 DYM SNRPB2 CFDP1 TINF2 UTP18 IFNGR1 KATNAL1 RNF13 FBXL3 METTL5 RPL39 PPP2R3C MTO1 PEX2 ACTG1 NSA2 RHOT1 YEATS4 PMF1 NFKB1 DDX21 GTPBP4 PRTFDC1 MPRIP TAF1D FES ITGB1 TATDN1 ELOVL6 MFSD1 RAD50 TM2D3 UGT2B7 HNRNPK PKD2 WASHC5 TP53BP2 HSPA1A NFKBIA ZCCHC3 HSD17B11 PCOLCE DENND4C MFN1 M6PR CD2AP TUT1 RB1 MRPL33 DHX9 FUBP3 CMTR2 RBM45 RPL9 NUSAP1 SLCO4A1 MOB4 SHQ1 IFITM2 ENTR1 ALKBH1 NMD3 MFSD6L RACK1 RPLP0 NET1 MAX EMC4 UBA3 EIF3CL HAT1 SOCS5 PDCD10 ACKR3 LYPLAL1 PPP6R1 VPS26C OXCT1 CXCL8 SNRNP27 NR2C1 STXBP3 BCLAF1 SULF2 MRPL30 THAP10 MAP4K5 PPP2CA SPPL2B TMEM177 POLG2 PSEN1 ITFG1 RPE HIGD1A MAPK9 TGFB1I1 LIPT1 PKM MRPL45 TIMM23 SCO1 ATM IGF1 PAQR7 HSP90AA1 KIAA1217 ZNF585A BIVM MRPL39 LRSAM1 CCNG1 PPCS PALM ZFP36L2 ZNF12 RAD51AP1 NDUFB5 SPARCL1 XRN2 TCTN3 FHL3 JMJD6 TPST2 NDUFS4 SIRT4 SLC71A2 GPAM SCAF8 TPRKB BSCL2 CHMP5 COX7A1 REXO2 RFXAP MMGT1 BRD1 CRYZL1 PSMA1 STAT1 ANKRD13C UHRF2 FAM193A GTF2H3 H2BC5 ISLR TCF12 BCCIP BTBD1 DHX15 DCK PAWR TCEA1 PTH1R RAB11FIP2 NOAZFP G3BP2 CNBP VPS54 TSC22D3 SNX6 PRKAR1A HMGN4 RDH14 RPL26L1 ZNF664 PDGFRB LPGAT1 NONO P2RY13 PPP1R15A YME1L1 RAB5A ATF1 PLPP1 MRPL47 KDM6A PRDX6 PPP1R12A LMBR1 LMAN1 DYRK3 PIGV SUPT16H ATG14 KRT10 RRAGB U2AF1 ECHS1 OSR2 ATXN10 FAABTP VMP1 CLEC2D ATP5PB TFE3 GLRX3 SUMO2 GSN TFG MYC SYN1 BTF3L4 PLK2 ERCC3 JMJD1C HMGN2 GRIPAP1 RALB SYDE1 COL5A1 METTL4 ARHGEF35 RPS6KB2 BTF3 CAPN7 TIAL1 ARRDC3 MAT2B KTN1 THOC7 WDR33 CAB39
Column: 41598_2018_29462_MOESM2_ESM.xlsx-TableS12-Unnamed_12
Caption: cycle and these were combined as proliferative (P) stage for most subsequent analyses (Table **S1**)  Dataset 2

Genes (22): SDC4 NPEPL1 NOAZFP TXNRD2 MCCC2 SPATA20 PPDPF SMYD4 SPAG9 DNAJC15 YBEY ACADVL DEF8 SLC41A3 PRKAR1A SRP68 ZCCHC24 SLC2A8 SEC14L1 PSMA5 MRPL38 TMEM216
Column: 41598_2018_29462_MOESM2_ESM.xlsx-TableS13-Unnamed_12
Caption: cycle and these were combined as proliferative (P) stage for most subsequent analyses (Table **S1**)  Dataset 2

Paper: PMC6065421 (part 2 of 4)
